Paper: PMC7667274
Source: Rummagene, which extracts columns of genes from supplementary tables. Genes are given as human symbols even where the study used another organism, and not in the table's order.

Column: fonc-10-01502.nxml--Gene
Caption: immune-related genes that significantly associated with OS of HNSCC patients in the discovery cohort (**Table 1**)  Univariate analysis the immune related genes that significantly associated with OS of HNSCC patients in the discovery cohortIL1BOSMPDGFAGASTPLAUSEMA3CINHBASFTPA2TNFRSF12AFPR2IL12RB2SEMA5BTRAV8-4AQP9TNFRSF4TNFRSF25GNRH1ZAP70CCL5SEMA3GMMP9TNFRSF18PDGFBTGFB1CXCL13CTSGDKK1TRAV26-2APLNICOSSTC2IL1ACCR8DEFB1MMP12
Genes (33): APLN, AQP9, CCL5, CCR8, CTSG, CXCL13, DEFB1, DKK1, FPR2, GAST, GNRH1, ICOS, IL12RB2, IL1A, IL1B, INHBA, MMP12, MMP9, OSM, PDGFA, PDGFB, PLAU, SEMA3C, SEMA3G, SEMA5B, SFTPA2, STC2, TGFB1, TNFRSF12A, TNFRSF18, TNFRSF25, TNFRSF4, ZAP70
